Gene lists read by software from the paper's tables and supplementary files (Rummagene). Names were converted to human gene symbols, whatever the organism studied; row order is not kept.

Genes (8): CKAP4, ACP1, PHC2, TSSC4, ATP6V1B2, CTSD, AP1M1, ATP5PO
Column: gkae1201_supplemental_file.pdf-1-ZCCHC3

Paper: PMC11754667
